Paper: PMC13568745
Source: Rummagene, which extracts columns of genes from supplementary tables. Genes are given as human symbols even where the study used another organism, and not in the table's order.

Column: jmc-17-10-546-s002.docx-0-ABL1
Genes (20): AKT1 AKT3 ALK APC AR ATM AXL BRAF BRCA1 BRCA2 CCNB1 CCND1 CDH1 CDK4 CDK6 CDKN2A CEBPA CSF1R DDR2 ERBB2

Column: jmc-17-10-546-s002.docx-0-ERBB3
Genes (20): ERBB4 ERG ESR1 ETV1 ETV4 ETV5 EZH2 FANCA FANCC FANCF FANCG FBXW7 FGFR1 FGFR2 FGFR3 FGFR4 FLT3 GNA11 GNAQ GNAS

Column: jmc-17-10-546-s002.docx-0-HNF1A
Genes (19): HRAS IDH1 IDH2 JAK1 JAK2 KDR KIT KRAS MAP2K1 MAP2K2 MAP2K4 MET MLH1 MTOR MYC MYCN NOTCH1 NPM1 NRAS

Column: jmc-17-10-546-s002.docx-0-NTRK1
Genes (20): NTRK2 PDGFRA PIK3CA PIK3R1 PPARG PTEN PTPN11 RAF1 RB1 RET ROS1 RUNX1 SMAD4 SMARCB1 SMO SRC STK11 TP53 VHL WT1
